Paper: PMC10821887
Source: Rummagene, which extracts columns of genes from supplementary tables. Genes are given as human symbols even where the study used another organism, and not in the table's order.

Column: 41467_2024_45005_MOESM1_ESM.pdf-14-Space_group
Genes (14): BBS9 C12orf57 C2 C3 C4A C5 C6 C7 C9 NUCLEOLIN PLAC8 SSNA1 SUPT20H TBL1XR1
